Paper: PMC8721009 (part 3 of 3)
Gene lists read by software from the paper's tables and supplementary files (Rummagene). Names were converted to human gene symbols, whatever the organism studied; row order is not kept.

Column: Table12.XLSX-CJD-gene
Caption: Click here for additional data file
Genes (2016): CIRBP NOTCH2 DOK4 SPACDR SLC38A1 ATP5F1B SLC7A7 SH3GLB1 TGFB3 NT5C2 BTN2A1 CLEC4A C3AR1 KCTD13 CCAR2 FERMT3 TOB1 NDEL1 ABHD1 GGT7 RPN2 AK9 LGALS3 DNAJC25 NBEAL1 PCNX1 OLFM3 SLC2A5 INPP4A NFKB1 STAT5A SPHK1 NFE2L2 MAPKAPK2 TBC1D14 PHETA1 RPL39 NRK SCARA3 ORC3 RYR3 DENND5A SLC7A10 SNTA1 SMYD2 REV1 NDRG1 HAVCR2 SLA CTSC VTA1 SULF1 SYN1 NCBP1 SRGAP3 MAPKAPK3 NOXA1 POMT1 A2ML1 PSD3 RBM17 MRPL45 ZNG1E ETV6 SLC36A1 FLT3LG THOC5 ARIH2 SPRYD3 SYT1 MTMR4 METAP2 RAD23B CDH18 VPS13A KMT2E FKBP5 APPL2 NAE1 FCHSD2 CCDC167 CHST3 HVCN1 AK3 ROBO2 TSPYL1 MYH7B ALOX12B RIN3 MYLK GPATCH2 LPAR5 SLC9A1 ANLN LETMD1 PNPLA6 TBC1D7 NUDT16 STAMBPL1 FBXL7 CHMP4A TRIB1 C2CD2L DDR1 UBE2B PLOD3 ATOH8 CDK5RAP1 TMEM9B HTRA1 ATP1B2 ASCC1 CSTB FAAH TRIM47 SERTAD1 HSCB TBC1D25 GAS2L3 ATP6V0E1 EMP3 BATF ZNF35 UBR2 CLDND1 PLCG2 HADH CCKBR CRB2 SLC18B1 TRPC3 NACC2 BCLAF1 AGGF1 CLEC5A VPS37C ARF5 CEP104 NPHP4 ITGAL RIT1 TLR7 EPB41L3 CEBPA MTURN APOC2 PRDM2 SPHKAP SUGT1 SIGLEC16 CES2 CCDC190 PLEKHF1 CATSPERE RO60 GPR37L1 ADA WDR41 C2 SLC1A3 WFS1 SEC62 ADTRP TNNI3K CD53 LMNA EHD4 ELF4 HELZ2 NAPEPLD PEX14 USP5 FZD2 AHCYL2 DHCR7 RPS10 MSX1 RNASE6 DERA ADAP2 TSPAN33 TBC1D5 PLEKHB1 TMEM18 ACTL6A EIF1AX CSAD PRKX RMI2 KHDRBS1 PI4KA PRMT1 H2AC18 SYT12 TCF25 PLEKHA4 ITSN1 TFRC TSPYL2 STXBP1 PUM2 RELL2 RPS16 VDAC3 TMEM219 MOV10 GNAI2 RHOBTB3 RTN1 SEC22A FAM181A HCK FGFRL1 SAP18 UNC13A LIAT1 NELFE FYCO1 FBXO2 TAP1 NOMO2 PHACTR2 DTX3 COG1 MICALL2 MSRB1 CASP1 SCRIB CYP2J2 NR1H3 PPARA STEAP3 CPS1 DPYSL3 TREM2 DNAJB14 TAGLN3 PARP1 IPO9 KCNK1 C1orf74 HSP90AA1 INO80C SERPINF2 GLOD4 CCNG1 SORBS2 RPL11 TTC38 RASGRF1 ARHGAP15 ECHS1 ABHD14A NTNG1 FARSA ZMPSTE24 EPDR1 GPT2 FAM216A TMED1 CD86 FBLN7 VEZF1 OCRL ROM1 LLGL1 RCOR3 SDHC TBP RFXANK CYP27A1 SELENOH ITPRIP PANX2 C1QA ZFAND3 PLSCR4 DET1 DAW1 TP53I13 RTL5 NLRP4 SYNGR3 SMYD4 GAS7 GNL1 PPP2R5B BEX5 SCAMP1 AEBP1 SEMA4F PTPRE CORO1B PUDP EIF1B DNA2 ENSA GRTP1 SULT4A1 KIAA0586 P4HA2 PPFIA1 TMEM119 CCL3 ZBTB7A HNRNPDL TMEM156 NLGN2 SHOC2 SERPINA3 SRGAP1 ZNF510 VIPAS39 ITGB2 CEND1 PDPN CYTH4 IRF9 CUL1 HNRNPH2 SLC22A17 CATSPER2 RHBDL1 SCIN ZWILCH CORO6 NRSN2 EXT1 HES6 ZNF524 EBI3 SLC2A4RG DDR2 NEGR1 NOC4L ANTXR2 CA10 BHMT2 SRSF5 SNAI3 DIO2 TMEM31 PARP8 FGD3 MYO10 SDF2L1 FUBP1 SIL1 TBC1D9 PAFAH1B1 RAB40C PYCR3 COL5A3 KLHDC8B ARHGDIB TCEAL6 BRPF3 ZDHHC13 CAMSAP3 PDGFA MED6 RXRA LRP5 NEBL NAP1L3 COQ3 MDP1 GSG1L MTFR1 ACTL6B TYK2 SPATA13 P3H2 CDC42SE1 ARSA PTPN12 EFCAB14 NR2E1 FOXH1 USP46 SSX2IP SLC15A3 DIRAS1 ITFG2 FXR1 CD81 CCDC57 NEK6 POP1 JOSD2 MGME1 RNF141 CORO2A GRIK1 ARHGEF10 ELMO1 POP4 PIGZ CIAO2B HCST KLC1 HEATR5B PGCKA1 GPR34 LDLRAD1 SLC39A11 UBAP2L CEP68 IQSEC3 CELF4 CCR1 NCAN RSPH1 PARVG SCN2B CASC3 P4HA1 MYL12A IFNAR1 CYGB LAT2 MTA3 VAMP2 GRIA1 GPI KCNQ2 NME5 KLHDC3 EFNB1 H1-2 ACADSB DDAH1 RBFOX1 LRFN2 MYOZ1 PIGV CD68 HPN ARHGAP30 DDX25 PSEN2 PRMT6 OSBPL11 DMXL2 FAM234B BTBD3 TECTA CDK8 PLEK UBAC1 NEUROD6 RPL30 APLN CMTM7 RAB13 MEF2D PITPNM1 BABAM2 SLC35E3 SERPING1 SASH3 C1QB KCNIP4 PAPOLA SLC2A3 DOCK2 XRCC1 GLI3 PTGES2 SLCO2A1 ENTPD1 DYNLRB1 PPP1R14B GDAP2 HMG20A UNC93B1 CSK DOP1A B4GALT5 FCER1G CSRP1 ZNF839 TPI1 GCC1 ZNF791 PCBD1 ZNHIT6 UBLCP1 MAPK8IP2 RASA2 SELENOS NIPBL SIPA1 CAMK2N2 GABARAPL1 GDAP1L1 CCDC77 GPSM2 ZMIZ2 VAMP8 COPS7A NRG1 SLC39A1 S100A1 BLOC1S5 RCHY1 BDH1 NSG1 RPS19 CAPRIN2 CAMTA1 PRR4 TNFRSF10B MAPK4 NHERF1 ZNF707 IP6K3 FAM89A KIAA1755 ACOT11 LIN54 FAM107A ZBTB38 NPTXR MYPOP RBM39 TRAPPC14 NREP SERPINA5 SYBU AHI1 PARP2 ZCCHC12 TUBG2 KCNN2 OR2AG2 MEX3B ZNF691 SPON1 MAD2L2 SLC29A3 P4HTM SYDE1 KCNJ12 PXMP2 C1QL1 PREP CMTM3 KCNJ2 TEX2 PHACTR3 ROPN1L CALM3 NPTN KLF9 CALR DCUN1D2 GPX1 RASSF6 ZC3HAV1 WDFY2 EPB41L1 IGFBP6 MS4A7 CTSS PCNX2 CTNNBIP1 SLC2A11 CABLES2 GPNMB ADAMTSL5 NRG4 SLC40A1 PLIN3 HPS5 RAMP1 UBXN2A TOP2B DOCK3 DDAH2 STK33 ARL5B RANBP1 PSD4 CAPN2 PRMT8 TMEM70 VKORC1 TPD52L1 GPM6A BAIAP2L2 FKBP3 PLIN2 GRIK2 SLC9A9 LTBR ZNF443 ARSG SYCE1 SHMT2 GSTA4 CEPT1 GABRG3 MT2A SPR IGF2R OSCAR TTC8 ENPP1 SGPL1 RHPN2 TMC6 TCEA2 NIF3L1 GOLGA8A DPP6 DLX5 SPTSSB CLTA MMP28 RAB36 MLKL CHCHD7 SIGLEC8 SH3TC1 SSBP4 STK35 ZNF385A AAMDC WASF1 MAOA NPTX1 NDUFV1 ZNF326 CLN8 OAF RPS3 RASSF2 ICA1L ACKR3 WDR17 TRPS1 UAP1L1 RPGR GNAO1 TLN1 FOXO4 LHPP FAU SNRPG MORN4 PARP9 ASIC3 TMX4 AGFG2 AKR1C3 KCNN3 VPS33B SP110 JMJD6 SERINC3 HSD3B7 RHBDF2 FAM234A LYRM9 LYN OLFML2B ANAPC15 GSPT1 CD300A EMX2 HECTD2 CDC42BPA RELCH LRRC28 CARHSP1 GABRD DCTPP1 PRKCE AUNIP NRIP1 PLEKHA7 DGUOK MAGED1 FBXO8 CDK2AP2 NIPSNAP1 LANCL1 STMN1 SYK HERC3 YWHAZ EGFR SNRK CXCL16 ATP6V1E1 SLC38A10 CDH22 TPMT BOK ABHD18 RCAN2 ATRN TACC2 ZNF25 PDS5B STX2 ALDH16A1 SLC29A1 C1orf198 PLA2G7 TFCP2L1 OGDHL PIP4P1 MMP14 CDC14B HACL1 DYRK1A ZNF395 SERF2 EMID1 CYFIP2 ALPK1 SRI CLDN10 GABRA1 UBTD1 FMO5 S100A11 SGK3 IFI35 BIRC7 GYPC SLC26A8 PEDS1 SLC14A1 MOB3C INTS12 CCNK HAPLN4 PSMD9 UBE2J1 WSCD1 CTSH BCAS1 FSIP1 PTPRN2 TSC22D4 DHX33 RGS19 EVA1B DYNC1I1 GEMIN8 JADE3 TRMT10B GNGT2 METRNL FBH1 LRRC49 STRADB APEX2 FGF2 CIB1 UBE2O KCTD8 ZNF576 LIN7B ABTB1 CNKSR3 RPS6KA2 RPS29 RHOD SPATA7 RPS6 ZBBX SLC7A4 GRK6 GALM DTX2 NPC1 GAPT FAM156A CTTNBP2 SOX21 SLC35A3 AFF1 GNA12 TCEAL1 RGCC RNF135 PTPRN RAB32 SLC11A1 YBX1 TFAP2C NRXN3 MECP2 LRP10 MLLT11 ODAD4 ANKRD16 PRCC PLK4 CALML4 DFFA RNMT KIF7 LRRC73 YEATS4 EXOSC2 SOD3 RTN3 CD200 CPSF2 GNE SLC1A4 CLSTN1 GABRG1 ADORA3 N4BP3 ASPH ACTR1B HR LARS2 RASGRP1 ABCA1 C5orf22 NAP1L5 MATR3 POPDC1 KCNQ3 SPP1 DDX41 PRMT7 ELAVL2 USP10 PREX1 KLHDC9 MT1A RRP8 LRP4 TBXAS1 MCUR1 TMEM150A SASH1 ARRB1 COQ6 GAD2 MAU2 KCMF1 PARP14 CLN3 JADE1 CAMKK1 SPIRE1 CRYM DCTN1 GAA ATP6V1G2 FXYD5 FAM174B FCGRT NOMO1 AK2 DAGLA PLCH1 MAEL OSGEP NUDT18 PLAC8L1 PTPRM CBFB BECN1 ATP6V0E2 ZNF558 PPWD1 TMUB1 ITGAM PSMG1 PPP2R5A TUSC3 SLC49A4 MANEAL RBM38 BEND5 MAGEE1 PTPRD ITGB1 BCL2 DOCK9 EIF2B2 PLPP6 RSL24D1 POLR3C DMKN NRXN1 EMILIN1 H2BC21 LPAR6 SUN1 MKKS NECAP1 STX10 RINL KDM8 BMP7 MANSC1 MYO5C APOE PLOD2 PPME1 SNAP25 FBXO16 VSIG4 COPG1 TPRA1 OTULIN NOVA1 TIPE2 EPS15 BMERB1 C6orf120 PPM1M BABAM1 SEC11A REEP1 ALDH2 GPHN RHOQ POU4F1 XPR1 SLC25A12 ACBD7 C19orf53 IDH1 DIAPH2 NAGK SQOR GTF2E2 RAI14 NOL3 SMIM19 CPNE3 EPHX1 CTBP1 C14orf93 MPST POLR2F BAG3 LARGE1 SLC4A1AP NUDT5 PLXDC2 RAB31 SRA1 FKBP10 DNAJC11 NSF ICA1 CYP26B1 AATF AGTRAP BAZ1A ACAP3 ZFHX3 PAK6 SELENOK HSPA5 DCLK1 GNG5 CDIP1 FRRS1L PIR BBS2 MED24 EYA2 RCOR2 ACSS1 KIF25 UXT ALKBH6 ADCYAP1 WASF2 BCAR3 HNRNPK MSN PRR5 RFC3 CLSTN3 GOLGA8B LAMP1 OTOS FNDC5 SCN2A GRAMD2B PRORP HSPB8 LPCAT2 POLR3GL CADPS2 INHBB SYS1 LMLN RBPMS2 PHF19 TENT4A PHLDA3 OR8D2 FIBCD1 APOC1 ASGR1 ARHGEF7 GDAP1 PTTG1IP ANKRD36B TNFRSF1A USP34 NF1 RRBP1 GREM2 PPL GAB3 HLA-DRA SHQ1 BHLHE22 NCOA4 DERL2 ASAP3 UNG WDR83OS SERP1 CHGB ELF1 PCDHB12 CBR3 TSPO MYO16 TMEM120A PLCD4 SGK1 TUFT1 SLC15A2 SSR1 ABCD1 GPR143 CYSTM1 RPS11 C1QC RNPS1 TBL1X SPPL2A BEX1 FZD8 FBN2 CEP170B GNB5 GSTM3 DIS3 CYREN RNF114 ZNF470 MADD MFAP3L NEXN TMBIM1 GARNL3 IRAK3 GAD1 STAB1 RIMS1 PGBD5 OLR1 DLK2 NME4 EPHX2 MCM7 KRT222 SNRPB SLITRK5 LY96 TYROBP TCIRG1 AEN ENTPD6 MMD2 MCHR2 ACOT7 ANP32B ADGRG1 MICAL2 UQCC1 CACNB2 TMEM178A MUC1 NALCN PIP5K1B HDDC2 SLC6A15 TSPAN31 NRAS SPOUT1 ITPKB HPRT1 CYBA KIF13B NXN TNIP2 CD5 ATL3 PLXNB1 LMF1 WBP2 RAI1 DHRS4 PRRT1 TRAM1 PYROXD2 ATP13A2 BEX3 BAGE5 NQO1 GFAP SNX5 TRO PLEKHO2 HMGCL ANAPC2 CASKIN1 HEY2 DNM3 CRYAB GNG3 RABL2B E2F6 IL17RB PCM1 TIPARP RPS27 CDH8 DYNC1LI2 PARP6 CD7 DLEC1 TNS1 SDC4 SLC25A39 ACTN1 PLCXD3 ASCL1 PRKCG SWAP70 PELI3 APBB3 UNC79 SPTSSA HLA-DOA N4BP2L1 SYTL3 XKR6 ZNF280C ACTN2 WDR54 CHST6 PARP12 EEIG2 PPFIBP2 SLC25A46 MID1IP1 OXTR ARF3 PEA15 KLF13 CDK5R1 FRAT2 DKKL1 FBXO15 TRIP10 FGF14 TNNT1 SELPLG ZFYVE28 PRDX6 NIT2 CCDC102A BFSP1 RDH10 ZNF134 BBOX1 PACSIN1 GPR61 TRIM56 ZNF438 SLITRK3 TMT1B GPHRA SHTN1 PBXIP1 TUBGCP5 ACTR3B IGSF11 MAL2 SZRD1 PRPF6 SCAMP5 TSEN2 SIGIRR ABCA5 VWA1 SLC25A18 PARP4 MAP4K3 POLN SMURF1 HSPB6 PMS2 HSPB1 MYBPC1 UQCRC2 DHRS3 IKBKG GCHFR QRICH1 KIAA0930 GUCD1 RASIP1 ILK H2AC20 TASP1 CCND3 CASP7 C1orf21 XRCC5 ZNF789 INPPL1 ORC5 ITGA6 C1orf54 CYP11A1 JAZF1 ZCCHC24 RNF207 HERC1 H2BC5 ECI2 ANTXR1 SLC6A7 LY6E GOLT1A HSDL2 DBI NEO1 IFIT2 APH1B CDR2 PRCP DNASE2 NCF1 C1orf50 EPM2AIP1 GLS2 ALDH1L1 LYL1 PDP1 SLC7A2 KANK1 PRELP SPOCK2 CYP4A11 TST KLHL20 CLIC1 HEBP1 ASPRV1 STX1A CLVS1 ASAH2B CPLX1 STYXL1 ACADS INA QPRT FOLR1 ACSBG1 GTPBP3 LMAN2L MAPK8IP3 MSI2 WAS C12orf43 DIRAS2 SFXN5 CYBRD1 NRN1 HEPH CARD11 MAGED2 SLC5A3 RTF1 RFX2 STAC2 NDUFAF3 SCD5 RAPGEF3 DCAF12 LPCAT4 CKAP5 PPP1R3C LAPTM5 VN1R1 LPCAT1 SLC12A5 PPP3CA AKAP6 FOCAD MDH1B MAP1B BOLA2 DECR1 NINJ1 PTPN6 TOR1AIP2 UBA7 CERS6 SLC25A14 CFAP91 IL13RA1 GLCE MB21D2 GPLD1 CNTNAP1 IMPA2 NEFM PPP1R2 ZNF22 AP3B2 PAK1 TLR5 EFCAB11 FEN1 MSANTD4 PCSK1N PRUNE2 RAB9B DEXI VSIR PIP4K2A GNG8 SYP SGPP1 MOB3A ADCY1 PACSIN3 PRKCB ABHD4 NEXMIF UBALD2 AGPS PHB1 THEMIS2 SYT11 NECAP2 TPP1 DCAF16 FTO KIDINS220 FRMPD2 PCP4 B4GALT6 LCP1 ME3 MAPRE1 STMN2 CYP2E1 PARG RPH3A ITGA8 ASNS MORC2 RTF2 CHAF1B CHDH XXYLT1 ACAA2 NXNL1 CNIH3 LETM1 MBTPS1 RPS17 TMEM14B HERC5 LRRC20 VWC2 CELF2 SIGLEC10 FMO4 SUMF1 CD163L1 ZMYM4 MED20 WDR55 CUL3 NUPR1 FBXL15 GSDMD HSPB2 MT1E SNCB ARHGAP45 FAM111A FBXO9 CMSS1 PMP2 DEAF1 ANO6 RBFOX2 DHRS11 MAP4K4 ADAM19 TERF2 UCP2 ADORA2B FAM209B TUBG1 MVB12B SPTAN1 ZNF101 TK2 KCNA1 GNA13 FEM1C PAK5 WWC1 SLC8A3 ADGRV1 MCM4 ATPAF2 STK4 RENBP FBXW4 COLGALT1 YTHDC2 MYOT SMAD4 CYP4X1 SEC61A1 ARHGEF9 YPEL4 MDH1 MASP1 DHX35 TMEM54 KLHL5 PIK3R4 COL12A1 BTRC TM2D3 GRIP1 ACER3 CDK5R2 PLOD1 SNAP47 C5AR1 KIT PPIP5K1 BEST1 ZNF429 MSI1 CTNND1 CRB1 PSTK PYCARD CYP4F3 RNF130 ITPR2 FBXO44 ENTREP1 CNN3 S100A3 FLRT3 ADRB2 ELMOD1 NPL EPB41L4B FGF11 NDRG4 ISCA1 HIBCH DCAF6 CERK KLC2 STAT6 CENPW HOXD13 NMNAT2 CCDC50 CPEB1 DTNA MAP1LC3A SLC16A3 RASSF9 GNAI3 FYB1 SPINT2 PIPOX NCF4 MAPK7 CACNB4 PC SLMAP AZGP1 DOCK8 TCEAL2 DHTKD1 FARP1 ANAPC11 ZDHHC21 AFF4 TLCD5 OTUD5 FAT1 MTMR7 MOCS1 UBE2L6 RASSF8 RAB3IL1 AIP GPC5 REM2 YEATS2 ZNHIT2 TMEM218 PRPF38B GATAD2B ARAP2 SERPINE2 TMEM132A LMBRD1 ABHD12 ZNF317 PPP1R3D BIRC2 CD37 GORASP2 STEAP2 HMGCLL1 SVOP QTGAL LKAAEAR1 FGF12 S100A16 RNFT2 SNTG1 SELENBP1 AXL KIAA0513 CRYAA NWD1 ARHGEF19 LSM1 TP53INP2 LGALS9 PDE1A PHKA1 ADCYAP1R1 TMBIM6 GPRC5B HS1BP3 GDPD2 MYOZ3 ADGRL1 DRD4 AURKB TEAD2 TMED5 SOX9 SLC32A1 POP5 HCLS1 RBM11 PAQR6 ITGAX RIGI ANKRD36 GRAMD1C RPS15A PON2 TCERG1 FAM222B ZNF260 EZR RTKN TUBB3 PAQR8 USP13 NAV3 TKT PNMA6A GPAM GNS RAPSN HLA-DMA MTCP1 MAP3K9 TBCE BTF3L4 STAT3 PKNOX2 GYS1 OBI1 ARMCX5 API5 PHF11 RTN4R GALNT17 GLYR1 PRSS3 SUGP1 CPQ PDZD4 CEBPD ALOXE3 WNK2 MERTK GSTP1 DLL1 NPM2 TRIM21 SNTB1 FAM174C SCN8A PKP4 TP53I3 TICAM2 TGFBR3 SLC25A44 PIAS2 SPRYD7 XK TAF13 RAB15 SCN4B CRAT C1QTNF4 NKAIN4 APBB1IP BEX2 AMOT IFIH1 IQSEC1 KATNA1 FGL1 ATP6V1C1 PRDM16 ADIPOR2 VEGFB THBS4 PTPN11 PIEZO1 CAMK1D AP3B1 LPAR4 PDIA4 TTC23 EBP EFHD1 WNT7B RAP1GAP2 DLG3 PCDHA3 CYB5B CST3 TNFAIP3 EEF1AKMT3 AXIN2 RNF126 USP14 SAMD9 ALG13 TNPO1 FAM241B SFTPD BEX4 SRSF2 SYTL4 NFYC IRF8 WDR70 MLEC ITPR1 NDP POLR2L CEBPB ATP1B1 FCRLB KATNB1 MECR TBX6 PCGF6 ATP1A1 CDC7 DPY19L2 NUP93 DYSF G6PD NCKIPSD PSD2 PDK4 ATCAY PLCD1 SUCLG2 HGF COMT MDN1 SAR1B LY86 RNASET2 ADAM33 GTF2H4 SH3BGRL3 SIDT1 SNX6 CEP55 RANBP3L TTC3 TMEM121B RARRES2 ZNF816 KIF19 STRIP1 TMPRSS5 GPSM3 ZNF467 PAK2 SLC66A2 CKMT1B PLAAT4 BNIP2 HAP1 CLTB ALDH4A1 HDC LZIC ICAM3 LPP SYT13 DNAJC5 FERMT2 GRN PACS2 ENO2 AARSD1 LGTN MCRIP2 CDK4 FHIP1B MTHFS RASL12 FIBP DYNLT1 FZD3 TMEM38A CBX7 STAG2 ELOVL5 KLF15 PHGDH EFNA4 DGKI DNAAF10 BGN CA11 CREB3L2 ASCL2 BBX NUP35 ATP2B1 MMP15 KRT75 CSF1R BRI3 KANK2 YAP1 TMEM176A S1PR3 ABHD15 PREPL C1orf56 AGK HLA-DMB TARBP1 HMG20B DNAJA3 BRMS1 TMEM47 CD63 CPNE9 BST2 TMED9 TMEM255B TDRD7 RAB29 SNAP23 ATP2B2 ACOX2 GRIA4 GJA1 AP3M1 OSBPL10 PRRT3 RALGPS1 ZNF10 FGF9 ARV1 SLC25A17 PPM1E RIN2 ABCC12 ILF3 ARHGEF6 SLC1A5 PPP3R1 PTP4A2 FRS3 ARHGAP24 ERICH1 MYBBP1A TAX1BP3 LOXL3 DDIT4L TM9SF4 CD99 SCAMP2 COPS3 CRMP1 SLC37A3 ACO1 ANXA5 MT3 TLE3 NHLRC2 PLVAP IKBKE APBA2 DHPS ZEB2 CMBL ARRDC2 RBM5 SUMO2 SOX8 DNALI1 ITGAV TLE5 USP11 RNF41 GABRG2 CCNL2 CHRNB1 IGDCC4 KIAA0232 BARD1 ITGB5 CACNG2 SCP2 CKMT1A SUGP2 GPRASP2 NDRG3 GLIS3 VAMP3 KLHDC10 FOXO1 TP53BP2 ALOX5AP SH3BP4 POLR3A POGK PTPRR ATP5IF1 TMX1 GOLT1B STK3 DNAJC27 IFNGR1 WNK1 RAB3B DDX24 CDH12 GLRA2 TMEM170A ATP2B3 CGNL1 PRPF19 UBE2N ITGB7 DYNLT5 PRKCA LIX1L PPIH AKAP11 REG3G C1QTNF5 SERPINB6 CITED2 ZNF621 PQBP1 TCF12 ITM2C VAT1 AKR7A2 PITPNC1 DNAJC15 ARHGAP20 RUSF1 S100A4 FZD9 MANF MAVS DDIT4 PGGHG NMB KIF15 TAOK1 SLC9B2 RGS7 INTS14 ASCC2 SLC2A10 SIX5 NUDT3 RAVER1 KIF1C DOCK1 FTL ZFPM2 PCDHAC2 CERS2 GNB4 SAT1 TLR4 RIT2 CCDC136 HDAC1 PSAT1 SLC25A1 ARL3 ALDH7A1 PARL PALLD NKAPD1 RFTN2 CALU LHFPL2 ITGA7 TMEM163 EPHA4 SLC6A17 EEF1AKMT1 SAP30L SOWAHC LRRC1 EIF4EBP2 TRIM3 GLB1 PIN1 PEX1 TPST2 ENTPD3 CD99L2 SLC41A1 CD4 LXN ARHGAP19 SLITRK4 C19orf25 USP38 MBLAC1 ATP8B4 HNRNPA0 RHBDD1 AGAP2 ATP8A1 SUSD4 GLMN NPC2 KRTAP10-4 ADARB1 RBM26 HMOX1 EXOG DDO OTUB1 GPR68 GPR22 ZNF227 LRIG1 CD47 THAP10 ADSS2 ANKRA2 CNIH4 TSPYL5 CEBPG CPT2 RNF112 PVALB TMEM101 OGT ABTB3 CHST14 VAMP5 CDKN2C HS6ST2 MAP7D2 TIPRL ENAH

Column: Table12.XLSX-ALS-gene
Caption: Click here for additional data file
Genes (467): SLC12A1 GOLGA6A CFB TTC16 CHTF18 TFPI2 SPATA19 LSR PROZ AKAP19 CALB2 AGER CERS3 PLIN5 KCNK15 PEAR1 CHI3L2 CA1 VGLL3 SPAG6 VTN SP6 NEK8 CA12 IER3 SLC13A5 HAPLN3 WNT11 ZFR2 NPY4R2 FXYD2 LAT THBD CFAP74 PBX4 CROCC LAMA5 TREML2 DNAAF1 CXCL8 GNMT MEGF6 HSF4 SLC2A14 RSPO4 KRTAP5-8 MPZ LCN12 ITGA2B TEKTIP1 GAL NANOG SLC19A3 PLA2G4B IL4R TLE6 ABCC8 ASIC3 PRODH IHO1 OR1L8 JMJD7-PLA2G4B C20orf203 TBC1D3G MNMIP1 PRSS53 RTEL1 GLYCTK SPATA31A5 TSPEAR CEACAM19 SKOR1 ANKRD2 MYL5 CD69 TCP11X2 CASR GABRE ANGPT1 TH EPHX3 EPCAM GPR84 TAC1 DGKK GGT5 KRTAP5-10 RYR1 AKAP14 DNAH2 SLC38A5 NKAIN1 SLC4A11 GGT1 GNB3 CFAP73 CSF3 CIBAR2 PCOLCE2 GZMA SPACDR SLC5A1 BEST4 EXOC3L4 C1QTNF12 NPIPA8 TMEM72 MTFR2 CDC42BPG ADGRG3 PMFBP1 GRP CATSPER1 SCX TEKT5 SPDYE1 NLRP3 KCNG4 ZFHX3 LOXL2 CYP21A2 COXFA4L2 TMEM171 A3GALT2 SLURP2 KLHL34 ASB16 IRF1 CD300E RSPH9 GBP4 C11orf21 PKD1 XKR5 TM4SF1 CTSW DLEC1 SOX3 NOXA1 FCHSD1 MANSC4 CFP C11orf96 NPSR1 ATP4A PON3 CYP2D6 COL4A3 GPR132 ABO NPW P2RY4 GCKR ADGRD1 EFCAB12 CCDC183 COL7A1 GREM1 IL15RA ARHGEF16 CITED1 TNFRSF10D SCART1 RHBDF1 GOLT1A TTLL3 MYRFL CLDN5 SPAAR TMEM225B MEI1 ODAD1 ASMT OCM SDS TLX2 RNF17 TM6SF2 PNPLA7 KHDC3L CRACR2B MAP3K15 IL1B AKR7L HBD NTRK1 GARIN1B MB SPMAP2 PKD1L3 NAGS NPIPB5 IP6K3 CFAP157 PTCH2 MICALL2 ARRDC2 STRC TNF VWCE LRRC2 IL2RG CCL8 WDR93 CISH GP1BA SAPCD1 UPK3B TARP EPHA8 SLC6A4 ISM1 CCL20 NPIPB3 CDH19 LGR6 CALML6 SCUBE1 ALKAL2 ATP2A1 ZAP70 ZDHHC19 MYO1G SBSN INHA TNFRSF9 COLEC11 TEAD3 GBP5 PRF1 FGFR4 IGSF9 GPR78 ADAMTS7 PYY HLA-F CCL25 THBS2 EEF1AKMT4-ECE2 CLDN3 CFAP99 SYCE2 NRTN MST1 LPA SECTM1 MUSTN1 GOLGA8A EXD3 CENPVL2 SPPL2B SACK1G TTC22 FGFBP2 TMEM61 ARL5C PGF RHOH FAM47C AP1G2 NOXO1 TBC1D26 SNTG2 ABCG2 SPATA21 NXPH4 TPH1 P3H3 THBS3 SCNN1D TREML1 IRF4 FER1L5 DOK7 NXNL2 ITGB3 IGSF22 PRSS27 IGFBP5 ADCY4 DRD4 CXCL11 RSPH4A LILRB2 SEC31B PCSK4 DLX4 MOV10 MSH5 CIMIP2A ALLC DLL4 RFPL3 CENPVL1 ADAMTS10 IDUA MRGPRE NMRK2 RIMBP3 SOX7 LENG8 ARL17B SLC25A34 COL22A1 MUC1 ADAM8 TCP11 CENPM COL5A1 SIX3 TBX2 KRTAP5-9 SCARF1 TBX3 SALL4 ATP6V1C2 TRIM74 CORO6 NPIPA5 GUCY2C LGALS13 CXCL1 C1QTNF1 ELF3 NSUN7 SLAMF7 FOXE3 HCAR2 IQCF3 CALCB MECOM DAPL1 PCSK9 ICAM1 TREM1 CIMAP1B BAIAP2L1 SLC5A4 SLC1A7 NKX2-4 CCDC57 ECE2 FBN3 CLDN34 TRPC7 GFI1 LILRA3 C12orf56 IL6 ARAP3 REELD1 HKDC1 CDC42EP5 TMOD4 VWA3A CPT1B IGSF1 ANGPTL8 STC1 NPEPL1 PZP FCN1 SIRPG VAX2 CRYAB TMEM52 ITIH4 CYP2D7 NLRP1 LY6G5B CPA4 WDR90 IGFALS VWF C20orf204 TFAP2E ZYG11A ST8SIA2 GRAP LILRA4 CCER2 AIRE VENTX CEACAM21 SFTPA2 AMN SULT1A4 ZSCAN1 HTR7 PXDN GIMAP7 C19orf18 CASP12 HMCN2 CHRNA3 MATN3 UPB1 AQP8 NXF2B NUP62CL TNFAIP3 TCHH NBEAL2 CCDC188 PAPLN CCDC80 PRSS55 KNCN TNFRSF10C ANO1 NKG7 CFAP46 SHISAL2A KCTD19 VGLL2 GOLGA6B TCF15 IL13 POU2F3 CTRC AANAT FGF17 IZUMO2 GPX2 VWA5B1 MUC20 THNSL2 DOCK6 MXD3 DCST2 GPRIN2 LRRC74B LCNL1 OSM MYBPH TNFRSF6B ADAMTS9 SPATA31A7 MDK NANOGP8 NLRP6 C10orf53 HS3ST3B1 ZNF534 TDRD10 PLEKHG2 CDH3 NPY4R LRRC56 DNAH1 DRD2 ADGRG2 NXF2 ARHGAP8 ANLN TGM1 C9orf50 BRICD5 CYP2S1 TRIM73 CBLL2 CCDC78 CATSPERD LRRC14B OVGP1 CYSLTR2 GIMAP5

Column: Table9.XLSX-Table_S9_FTlD-TDP-Table_S8_DEGS_in_FTLD-TDP
Caption: Click here for additional data file
Genes (125): SNCA TERT EYA2 BCAT2 CASQ1 RAB32 LRP5 MMP2 CAVIN1 WASF1 CKMT1B ACSBG2 ACSM1 ACSL5 PALLD TCIRG1 G0S2 PYCARD PGR SPR CYP1B1 KYNU TGM2 CAV1 GIMAP8 ELN GPER1 C15orf62 EFHD1 BMF TXNIP CASP4 HSPB7 SLC16A1 SYNE2 FBXO10 MPST BCL2L11 NAGS GABARAPL1 VAT1 GATM TSPO PLIN5 MAPK9 BCL2A1 NRGN KANK2 HSPA1B SHOX2 CLIC1 STXBP1 SERHL2 HOGA1 KRT5 PRKCE DDAH2 GJA1 DDIT4 HEBP2 CYP24A1 ECHDC3 CRYAB ELK3 HSPA1A GLYATL1 MYO1C PERP TOMM20 ACOT7 GPRC5C CASP1 HIF3A CASP8 SNCB PRODH AIFM3 ASB9 REEP1 RIPK3 HCLS1 THEM5 CRYM CLIC4 LGALS12 GDAP1 HK2 MPO SQOR PPP3CA ANXA1 CA5A ACSM3 STOM BFSP1 ACSF2 MDH1 ACACB FOXO1 CHDH MRPS6 DAO ASAH2 ABCD1 MOAP1 HSPA2 MTHFD2 PLA2G2A P2RY2 PMAIP1 PLN ATP6V1A BDNF PDP1 ABCC12 PDK4 YWHAZ PINX1 ZFHX3 NXNL1 CYBA HK3 GIMAP5 COX6A2 FGR

Column: Table10.xlsx-Table_S10_CJD-Table_S9_DEGS_in_CJD
Caption: Click here for additional data file
Genes (76): ABCC12 MDH1 PALLD ALDH4A1 RAI14 SLC25A18 IDH1 STAT3 PDK4 CKMT1A SHMT2 SLC25A12 CYBA TST CLIC1 CRYAB SLC25A1 ZFHX3 ALDH7A1 DDIT4 DDAH1 CAPRIN2 ALDH1L1 VAT1 PPM1E AGK EXOG DBI ACSS1 GABARAPL1 ADAP2 MAOA PRKCE GPAM DHRS4 HIBCH GJA1 ATCAY SPR EFHD1 REEP1 CYP2E1 NPTX1 ALDH2 SFXN5 SLC1A3 DNM3 MT3 SPHKAP EPHA4 LYN BBOX1 ATP6V1E1 AK3 CRYM FOXO1 SNCB CYP11A1 UCP2 TPP1 NDUFV1 TAP1 STXBP1 TSPO NME4 HSDL2 SLC25A39 AKR7A2 GLS2 GPT2 FEN1 CKMT1B PON2 HCLS1 CCDC136 PIN1

Column: Table8.XLSX-Table_S8_ALS-Table_S7_DEGS_in_ALS
Caption: Click here for additional data file
Genes (17): ATP2A1 PNPLA7 GLYCTK CRYAB TH SPATA19 CPT1B PRODH CYP2D6 NAGS PLIN5 MTFR2 SDS GIMAP5 GCKR PLA2G4B ABCG2

Column: Table11.XLSX-Table_S11genes_involved_in_the-ubiquioniol_biosynthesis
Caption: Click here for additional data file
Genes (8): PDSS1 COQ6 COQ2 PDSS2 COQ7 COQ3 COQ9 COQ5

Column: Table11.XLSX-Table_S11genes_involved_in_the-trna_modification
Caption: Click here for additional data file
Genes (10): GTPBP3 PUS1 TRIT1 MTO1 PRORP TRMT10C TRMT61B TRMU TRMT1 HSD17B10

Column: Table11.XLSX-Table_S11genes_involved_in_the-TP53
Caption: Click here for additional data file
Genes (88): PRKAG3 RRAGC TXN YWHAZ TSC1 RRM2B SESN2 RPTOR COX19 YWHAB TP63 LAMTOR2 COX18 AGO4 TNRC6C LRPPRC YWHAH MTOR PRDX5 GLS PTEN PRKAB2 PRKAA2 RRAGA LAMTOR5 COX5B MT-CO1 SURF1 GPI G6PD PRKAB1 SFN PRKAG2 PRDX2 COXFA4 LAMTOR3 SESN3 COX11 GPX2 SCO2 SESN1 RRAGD COX20 AGO1 TNRC6B COX6A1 GSR SCO1 COX6B1 MT-CO3 CYCS TSC2 TACO1 GLS2 TEP1 YWHAG TP53 SLC38A9 YWHAQ COX7B TXNRD1 COX6C PRKAG1 MOV10 PRDX1 MT-CO2 AGO2 COX8A COX7A2L COX5A LAMTOR4 AGO3 TNRC6A RHEB COX14 AKT3 COX16 COX7C AKT1 YWHAE AKT2 TIGAR LAMTOR1 PRKAA1 DDIT4 COX4I1 MLST8 RRAGB

Column: Table11.XLSX-Table_S11genes_involved_in_the-respiratory_electron
Caption: Click here for additional data file
Genes (103): ACAD9 SCO1 UQCRC2 UQCRB COX20 NDUFB2 NDUFS6 NDUFS2 NDUFB9 TMEM126B NDUFA10 SDHB NDUFAF6 MT-ND4 NDUFB11 SDHC ETFB COX6A1 MT-ND2 SDHD MT-ND1 TRAP1 SDHA LRPPRC NDUFS3 NDUFC1 COX19 NDUFS4 MT-ND6 ETFA COX6B1 NDUFA5 NDUFA2 COX7B MT-CYB MT-CO2 NDUFV1 NDUFB3 ETFDH NDUFS7 MT-CO3 NDUFAF4 NDUFA7 COX6C NDUFS5 NDUFA11 ECSIT COA1 COQ10A NDUFA6 COX7C NDUFA3 COX8A NDUFAF5 TACO1 NDUFA1 NDUFS8 NDUFV3 SCO2 UQCR10 UQCRH NDUFB4 MT-ND5 NDUFB8 COX16 COX5A COX18 MT-ND3 NDUFA8 NDUFV2 COQ10B NDUFC2 TIMMDC1 NDUFB7 COXFA4 UQCRFS1 NUBPL NDUFAF2 UQCR11 COX5B UQCRQ CYCS NDUFS1 NDUFA13 NDUFAB1 COX4I1 NDUFAF3 NDUFB1 NDUFA9 COX7A2L MT-CO1 NDUFB5 COX14 NDUFB6 NDUFAF7 UQCRC1 SURF1 NDUFB10 TMEM186 COX11 CYC1 NDUFA12 NDUFAF1

Column: Table11.XLSX-Table_S11genes_involved_in_the-protien_import
Caption: Click here for additional data file
Genes (68): TOMM7 CHCHD5 TIMM9 TIMM13 CYC1 TOMM6 FXN OTC COA4 SLC25A13 SLC25A4 CS VDAC1 TIMM10 SLC25A12 SLC25A6 CMC4 TAFAZZIN TIMM44 ATP5F1A TIMM22 CHCHD10 TIMM23 CHCHD2 PMPCA GRPEL2 PMPCB PAM16 SAMM50 ACO2 ATP5F1B HSCB TIMM8B TIMM50 COX17 BCS1L MTX2 CHCHD4 PREP NDUFB8 CHCHD3 COA6 PITRM1 IDH3G DNAJC19 TOMM5 TIMM17A INPP5E TOMM40 HSPA9 TOMM20 CMC2 CHCHD7 GFER TIMM8A HSPD1 MTX1 TIMM17B GRPEL1 COX19 TIMM10B TOMM22 TOMM70 LDHD MTCP1 TIMM21 ATP5MC1 COQ2

Column: Table11.XLSX-Table_S11genes_involved_in_the-peroximal
Caption: Click here for additional data file
Genes (65): CROT PEX13 GNPAT BAAT IDE ACOT4 CRAT ACAA1 EHHADH PEX2 EPHX2 DHRS4 ECH1 NUDT19 MPV17 RPS27A ACOT2 NOS2 SLC27A2 HAO2 DECR2 UBA52 TYSND1 NUDT7 UBE2D1 AMACR PEX12 ZFAND6 PHYH SCP2 PEX1 PECR PEX7 UBB ACOX2 MLYCD HMGCL USP2 HACL1 PEX14 PEX5 PIPOX PEX26 LONP2 ACOX1 USP9X HAO1 ACOT8 CAT DAO ACOX3 UBE2D2 IDH1 DDO GSTK1 PAF1 PEX10 ECI2 AGXT AGPS PEX6 UBE2D3 UBC PAOX HSD17B4

Column: Table11.XLSX-Table_S11genes_involved_in_the-NrPL3
Caption: Click here for additional data file
Genes (16): CASP1 PSTPIP1 NLRP3 PANX1 NFKB1 APP RELA P2RX7 MEFV HSP90AB1 SUGT1 NFKB2 PYCARD HMOX1 TXN TXNIP

Column: Table11.XLSX-Table_S11genes_involved_in_the-mitcondrial_elongation
Caption: Click here for additional data file
Genes (91): MRPL58 BRIP1 MRPS21 MRPL20 GFM1 MRPL21 MRPS24 MRPL23 OXA1L MRPS33 MRPS10 MRPS18B MRPS28 MRPL51 MRPL15 MRPS14 MRPL42 MRPL46 MRPL28 MRPL54 MRPL50 MRPS15 MRPL37 MRPS12 MRPL32 MRPL2 MRPS18C PTCD3 MRPL10 MRPL17 MRPL55 AURKAIP1 MRPS9 MRPL12 MRPL41 MRPL35 MRPS6 MRPL49 CHCHD1 MRPS27 MRPS25 MRPS23 DAP3 MRPL48 MRPL38 MRPL30 MRPS16 MRPL43 TUFM MRPS18A MRPL40 MRPS2 MRPS17 MRPL44 MRPL9 MRPS34 AIP MRPL34 TSFM TXNDC5 MRPL4 MRPL19 MRPL22 MRPS31 MRPS35 ERAL1 MRPL53 MRPL13 MRPL36 MRPL27 MRPS26 MRPS7 GADD45GIP1 MRPL24 MRPL16 MRPL52 MRPL45 MRPS22 MRPL33 MRPL39 MRPL18 MRPS30 MRPL57 KGD4 MRPL14 MRPL3 MRPL11 MRPL1 MRPL47 MRPS5 MRPS11

Column: Table11.XLSX-Table_S11genes_involved_in_the-mitcondrial_initiation
Caption: Click here for additional data file
Genes (91): CHCHD1 OXA1L MRPL10 MTIF3 MRPL39 MRPL4 MRPL34 MRPL47 MRPL48 MRPL28 MRPS10 MRPS30 MRPS24 AURKAIP1 MRPL45 MRPS18B MRPL49 MRPL53 MRPL21 MRPL19 MRPL27 MRPS18C MRPS34 MRPL52 DAP3 MRPL20 MRPS11 MRPL12 MRPS27 BRIP1 AIP MRPL30 MRPL37 MRPL33 MRPL17 MRPS18A MRPS28 MRPS16 MRPL42 MRPL3 MRPS9 MRPL46 MRPL36 TXNDC5 ERAL1 MRPS2 MRPL22 MRPS26 MRPL13 MRPL24 MRPS12 MRPS33 MRPL18 MRPL23 MRPL41 MRPL32 MRPL38 MRPL16 MRPS14 KGD4 MRPL55 MRPS25 MRPS23 MRPL9 MTFMT MRPL51 MRPS21 PTCD3 MRPS6 MRPL57 MRPS17 MRPS22 MRPL2 MRPS7 MRPL1 MRPL40 MRPL50 GADD45GIP1 MRPL58 MRPL11 MTIF2 MRPS15 MRPL14 MRPS5 MRPL35 MRPL15 MRPL54 MRPS35 MRPL44 MRPL43 MRPS31

Column: Table11.XLSX-Table_S11genes_involved_in_the-mitcondrial_termination
Caption: Click here for additional data file
Genes (91): TXNDC5 MRPL43 MRPL19 MRPS21 MRRF MRPL12 MRPL41 GADD45GIP1 MRPL11 MRPL54 AURKAIP1 MRPS33 MRPL1 MRPL27 MRPL23 MRPL33 MRPL49 MRPL15 MRPL53 MRPS17 MRPS2 MRPL4 MRPS10 MRPL32 MRPL2 MRPS18C MRPL36 MRPS6 MRPS14 KGD4 MRPL24 MRPS9 MRPL39 MRPL37 MRPL47 MRPS18A MRPS15 MRPL58 MTRF1L MRPL20 MRPS22 MRPL45 MRPS34 MRPL55 MRPL35 MRPS12 MRPS24 MRPL14 MRPS5 BRIP1 MRPS25 MRPS27 MRPL21 MRPL38 MRPL3 MRPL34 MRPL16 MRPS11 PTCD3 MRPS35 GFM2 MRPL46 MRPL42 MRPL30 MRPS30 MRPL44 MRPL22 MRPL13 MRPS16 MRPS23 CHCHD1 MRPL57 MRPL48 MRPS28 MRPL52 MRPS26 ERAL1 DAP3 OXA1L MRPS31 MRPL50 MRPL9 AIP MRPL40 MRPL51 MRPL28 MRPS18B MRPL10 MRPS7 MRPL17 MRPL18

Column: Table11.XLSX-Table_S11genes_involved_in_the-glyxolyate
Caption: Click here for additional data file
Genes (33): DLAT HOGA1 BCKDHB DBT PDHX PMP22 NDUFAB1 PRODH2 PDX1 LIAS DHTKD1 AGXT2 AGXT AMT ALDH4A1 GNMT DAO PDHA2 LIPT2 PXMP2 GLDC DDO GOT2 DLST BCKDHA OGDH DLD GCSH PDHA1 LIPT1 PDHB GRHPR HAO1

Column: Table11.XLSX-Table_S11genes_involved_in_the-detoxification
Caption: Click here for additional data file
Genes (37): SOD2 CYBB GPX5 AQP8 PRDX3 GSR CAT GPX6 GPX1 SOD1 GPX7 GSTP1 NOX5 TXN2 PRDX1 PRDX6 CCS ATOX1 TXNRD1 P4HB TXN GPX2 NCF4 NCF1 CYCS SOD3 PRDX2 CYBA ERO1A NUDT2 GPX8 NOX4 ATP7A GPX3 TXNRD2 NCF2 PRDX5

Column: Table11.XLSX-Table_S11genes_involved_in_the-branchedchain
Caption: Click here for additional data file
Genes (21): BCKDHA MCCC1 BCKDK MCCC2 ECHS1 BCAT2 HSD17B10 ACAT1 ACAD8 BCKDHB AUH ACADSB PPM1K IVD DLD SLC25A44 HIBADH BCAT1 HIBCH ALDH6A1 DBT

Column: Table11.XLSX-Table_S11genes_involved_in_the-citric_acid
Caption: Click here for additional data file
Genes (22): SUCLG2 SUCLG1 SUCLA2 IDH3B IDH3A FH FAHD1 SDHA IDH2 DLST IDH3G OGDH SDHD DLD MDH2 CS ACO2 SDHB NNT ME3 SDHC ME2

Column: Table11.XLSX-Table_S11genes_involved_in_the-Beta_oxidation
Caption: Click here for additional data file
Genes (6): HADHA ACADM ECHS1 HADHB MECR HADH
